Paper: PMC9971630
Gene lists read by software from the paper's tables and supplementary files (Rummagene). Names were converted to human gene symbols, whatever the organism studied; row order is not kept.

Column: fmicb-14-1025964.nxml--Station_ID
Caption: In the arid zone from south to north (**Table 5**)  The main elements in the Cele water samplesC1C2C3C4C5C6C7C8C9C10
Genes (8): C5, C3, C6, C12orf57, C9, C7, C4A, C2
